Paper: PMC12231002
Gene lists read by software from the paper's tables and supplementary files (Rummagene). Names were converted to human gene symbols, whatever the organism studied; row order is not kept.

Column: Table3.xlsx-TR-AM_miRNA-DEG_both_UP-Unnamed_6
Genes (15): LEPR, YWHAH, PLA2G2D, EIF4E, ARPC5, CCNE2, PRKAR1B, DUSP6, PTGS2, GSTM5, TNFRSF11B, CAMK2B, MDM2, CASP8, ARG2

Column: Table4.xlsx-TRMOAM_shared_miRNA-DEG_both_UP-Unnamed_6
Genes (58): INHBB, MTMR2, NFKB1, CRK, DUSP6, PNPLA3, SLC19A1, CHRM3, HLA-F, ACTG1, FGF18, MYH1, WBP11, MDM2, GSTM4, RAB34, LEPR, LEP, CCNE1, PPP1R1C, E2F7, ITGB4, ARF6, PPP2R2A, CXCR2, WNT2B, CASP8, LCP2, EIF4E, FGF9, PLA2G2D, DUSP28, E2F1, MAP3K3, ALPL, ARG2, CTNNA1, JAK3, HDAC8, PLCE1, COL10A1, ITGA8, PRKAR1B, GSTM5, ARPC1A, MEST, ITGB2, CCNE2, ARPC5, RHOJ, YWHAH, ALDH7A1, DKC1, MPL, IL33, MTF2, CD3G, CTNNA3

Column: Table5.xlsx-IPA_upstream_miRNAs-Unnamed_6
Genes (116): MYL9, FAS, ACTA1, CBX7, WNT7A, GHR, ALDH1A3, CAPN3, ARG2, MYD88, BMP5, DUSP6, SMOX, SOCS1, PPP2CA, TP53, DUSP4, ITGB7, RAB11FIP2, PPP1R8, FOXO3, E2F5, ITGA7, CDKN1A, MYC, CACNB4, FASLG, DUSP1, MEST, CYP51A1, AKT1S1, RAF1, CEBPB, CD80, CD86, NCK2, ADRB3, F2, OSM, PRKAR1B, POLR2D, PAWR, RELA, STYXL1, APOC4, ADRB2, PPP1CA, RHOG, LIMK2, CREB3L4, GNAT1, MAVS, CYP3A5, MED6, TAB2, FOS, BCL2L1, HBP1, CFL2, BIRC3, WNT9A, ACVR2B, PRKAR1A, ERBB2, S1PR1, PLD3, RPS6KB1, PDIA3, RAB34, VIM, EIF4EBP1, RAP1B, CDC34, CDKN2A, ITGA8, PSENEN, KRAS, GSTM5, UVRAG, CYCS, GNAS, CASP6, PPP5C, CD28, FGF7, CYP2U1, PPP1R7, SULT4A1, NUDT12, MDM2, ITGA9, GNG5, CDC25A, INPP5A, RFC5, PPP2R2A, CTNNB1, IRAK1, PLA2G2D, PDE3A, FGF9, IFNG, FGFR2, ACP1, CCND2, TCF4, DUSP28, PDGFA, BCL10, POLR2C, DUSP12, RIPK1, CRK, NPPA, MAP3K3, TUBB4A
